Paper: PMC8711668
Gene lists read by software from the paper's tables and supplementary files (Rummagene). Names were converted to human gene symbols, whatever the organism studied; row order is not kept.

Column: sj-xlsx-2-pul-10.1177_20458940211031109.xlsx-Pivot_table-Unnamed_2; sj-xlsx-2-pul-10.1177_20458940211031109.xlsx-NetworKIN_prediction-Target_Name; sj-xlsx-2-pul-10.1177_20458940211031109.xlsx-Sheet2-Target_Name
Caption: sj-xlsx-2-pul-10.1177_20458940211031109 - Supplemental material for Phosphoproteomic analysis of lung tissue from patients with pulmonary arterial hypertension  Click here for additional data file
Genes (712): CLN3, MYLK, PGK1, ARHGAP31, TPR, ITSN2, TMX1, DTNA, XPC, SYNE1, NF1, CGN, RAD23A, EPB41, LIMCH1, SORBS2, GOLIM4, RBM12B, AKAP11, NCK1, EPG5, MARK3, ZNF185, ARHGAP12, TCOF1, PARD3B, MPHOSPH8, URI1, RPLP2, STT3B, PLEKHO2, SHROOM2, ENTR1, RRAD, REEP3, TBX2, MTFR1L, LCP1, MYL12B, OCLN, SIPA1L3, DPYSL2, RTN4, SSRP1, BCKDHA, ARHGEF6, BAIAP2L2, CCDC85A, PRKCA, BPTF, MTOR, WDR55, MYEF2, RIF1, PKP3, CLDN18, BCAM, COL1A2, PPHLN1, PPP1R13B, ZNF592, MLLT6, LIMA1, TTLL12, HID1, EDC4, MAST4, BNIP3L, C2CD5, SNX17, FARP1, INPP5D, RNF214, TJP2, TERF2IP, SENP7, PITPNM2, ROCK2, PPP1R12A, REPS1, NES, DEK, BCR, SH2D4A, YY1, EIF3C, SNTB1, ABCA3, LSM14A, CSRP1, PPP2R5D, RASAL3, PHACTR4, UNC5B, SNX3, TMBIM1, MACROH2A1, SLC16A1, SLC43A2, SNX1, PRKAR2B, LRRFIP2, VIPAS39, GCN1, PRKD1, STOM, WBP11, NCAPG, PHRF1, CTNNA1, EPS15L1, NOP56, NRDC, NHERF1, ARHGAP21, NEXN, RTKN2, HNRNPC, ARMC10, DOCK6, PARD3, NUP214, YTHDC1, PRP4K, FKBP15, HMGCS1, PRKCD, TMCC1, MAP7D1, CD74, TBC1D15, KANK3, DKC1, PAK4, KNG1, BAG3, PTPN12, PRKAR2A, CRTC2, RAN, NDRG1, LMNA, RSL1D1, ZYX, PHACTR2, PLEKHA2, SPTA1, UBR4, SPN, RRBP1, MINK1, CDS2, TNS3, SERPINA10, CLTA, KCTD12, INTS10, NIBAN1, MLPH, PHC3, ESAM, DYRK1A, SCEL, SNTB2, EIF4G1, ACIN1, SYAP1, GIT1, SF3B1, STXBP5, SLC26A2, PKD2, TRPC6, PDS5B, PLD1, EIF5B, EBAG9, SHROOM3, SLC9A1, ENSA, LMOD1, CENPA, IL16, MVP, LGALSL, JCAD, TOM1, TNC, HDGF, SH3GL1, AAK1, CANX, PABIR1, ARFGEF1, SPATA18, ADD1, ESYT2, MIDEAS, SYNE2, PDHA1, TAGLN, ZNRF2, PTPN13, GYPC, ANKS1A, ZC3HAV1, PDLIM3, TCF12, FIP1L1, RADIL, ANK3, F11R, VSIR, AP1M1, NAP1L4, FLNA, ARID3A, PNN, TRA2A, SPECC1L, SRRM1, ZC3HC1, SAFB, TGFBR2, HOMER3, LARP1, KANK2, FASN, PTPRB, GRAP2, WIPF1, SLC41A3, THSD1, MAP3K7, HACD3, EEF1D, DMXL1, RAB7A, MYCBP2, RANBP2, TJP3, EPS8, ASAP1, GOLGA5, MATR3, DAB1, NPTN, RSF1, TNRC6C, ASAP2, IRAG1, GATAD2A, EVL, PRPSAP2, UTRN, HP1BP3, ALYREF, DVL3, DAP, TAB3, TOMM70, LASP1, AOAH, TMPO, HNRNPUL1, CHAMP1, CAMSAP2, MYO9B, HERC1, RAPGEF6, TGFB1I1, HINT1, SSH3, NCOR2, DNM1L, LMO7, RBMX, PSD4, C1orf116, HSPH1, IRS2, IGF2R, SYTL4, RASGRP2, PACSIN3, SVIL, MAPK3, SAMHD1, DYNC1H1, PGAM1, NOLC1, CCNY, CCAR2, RASAL2, CD2AP, IRF3, NUFIP2, ARRB1, PRDM2, TOX4, ACE, PRKACA, STX7, TP53I11, DNAJC11, PDLIM4, IKZF3, EEF1G, ZFP36L2, CAT, CEP170, ITPR3, NFIA, TRIM28, ARHGEF17, RASIP1, PBRM1, CAVIN1, AHSG, ARHGEF2, PRPSAP1, RSRC2, RETREG3, PRAM1, LTBP2, CAVIN2, ANKRD13D, G3BP1, MACF1, NKX2-1, KANK4, CYBA, SCAF1, ALKBH5, DOCK9, WDR44, STK10, FAT1, NDRG2, EIF4B, VIM, ARFIP1, PHLDB2, SNRNP200, CCDC88B, ZNF436, ANK1, NCF1, MARF1, EIF4G3, THUMPD1, SRSF1, SH3D19, BRWD1, CNOT12, MAP1B, LRRFIP1, INF2, HMGN3, LAD1, RAB11FIP1, GAPDH, SERBP1, MUC1, CAMK2D, HLA-A, EPB41L1, ZBTB7A, HSPA12B, CRTC3, GOLGA4, RBM7, KHDRBS1, VCAN, ZNF362, ITIH2, MYH9, HMOX1, DBNL, AQP4, CYBRD1, VCL, ALB, ACACA, CIZ1, SEC24B, FBLN2, TMEM100, EEF2, SAMD4B, ARHGAP25, VPS26B, TMEM163, MYO18A, H1-2, PRCC, SPARCL1, DDX21, CAST, FILIP1L, PLXNC1, DMTN, WARS1, TOR1AIP1, AKT1S1, AKAP12, ARHGEF26, COBLL1, DENND1A, TBC1D22A, TTR, SHANK3, ABLIM1, PDLIM2, ITGA4, LARP7, AFAP1L1, MARK2, NUCB1, PFKFB2, DAPK2, TRAFD1, DOCK8, WNK1, HNRNPM, NUP98, VAMP3, HSP90AB1, TTN, FTH1, DTX3L, PPIG, OSBPL3, TP53BP1, PXN, UBAP2L, ARAP1, MPRIP, GLUL, KIAA1217, SLC20A2, SLK, CDK18, DYNC1LI1, DDI2, ERF, ARHGAP17, PALLD, H4C8, CDC42EP4, RCSD1, LCP2, PSIP1, LTBP1, LSP1, ILK, TACC2, TNIK, SNAP23, SLC12A7, CENPC, SP110, EPRS1, CDH9, CCNL2, S100A9, CDC42EP1, PDAP1, HACE1, SORBS1, YBX1, SCAMP3, PGM5, PIGR, SNX12, FN1, MRC2, FGA, SQSTM1, SPTBN1, NIPBL, BNIP2, CAV2, ACSS2, HSPG2, TOP2B, MCM3, PLEC, SORBS3, SZRD1, RAP1GAP, COBL, PDCD4, PGM1, TRAPPC10, PRPF40A, RAPH1, CCDC6, HBA2, SPTAN1, SUPT5H, CTNND1, NGFR, MCAM, STK3, EHBP1L1, KAT7, AHNAK2, PHF2, TLN1, RNPEP, CDK17, PURA, NFIB, GAPVD1, EMD, TGOLN2, PCYT1A, THRAP3, CD2BP2, PTPRC, MME, NUCKS1, PRKAA1, EHD2, ARHGAP9, FNBP1, HNRNPU, PTK2, ETV6, NAV1, YAP1, DNAJC5, CCNL1, ABI1, SH3KBP1, SYNPO2, CTNNB1, CYS1, MAPK14, NKD1, TJP1, SLCO3A1, SIK3, SPAG1, SH3BP1, NME9, PRKD2, SRSF2, GRIN2A, LCORL, CLIC6, CARHSP1, TNS2, PPFIBP1, PEAK1, NUP50, KPNA4, ZNF574, PCDH1, DOK3, ZMYND8, ZFP36L1, UBE2O, PKM, RPS6, DGKZ, MAVS, HTATSF1, PRKRA, USP10, ABLIM3, RAI14, IRS1, N4BP1, SRRM2, GFPT1, C11orf58, NCOR1, PHIP, GYPB, ARFGEF2, BYSL, RPS6KA1, POLR1F, RTN1, PACSIN2, TRIP10, PHLDB1, MAPKAP1, RALGAPA1, RYR1, CDS1, GAB1, USO1, SLC4A1, CALD1, ARFGAP2, HMGB1, ARHGEF10, CDK12, MFAP1, HBB, SLC44A2, LRRK2, CPSF7, TCEA3, AQP1, ATL1, NSUN2, FAM177A1, OSBP, FOXK1, CLINT1, ROCK1, HOXA5, DOCK11, HCLS1, ZFP91, ZC3H13, KIF13A, CADM1, RBM15, RBM14, MXRA7, SF3A1, NUMA1, RRAGC, PURB, TRIOBP, HORMAD1, BCL9L, ARHGAP45, LUZP1, LAT2, PPFIA1, FTL, PALM3, SMN1, CTTN, NIBAN2, APBB1IP, WAPL, MAPRE1, EML4, BCAS3, CROCC, LIMD1, HDAC2, NPM1, THOC5, AKAP13, STRIP1, JPH2, MAP1A, ZBTB48, LAS1L, CPSF6, OSBPL11, QRICH1, RGCC, PRICKLE2, RIPOR1, CLEC14A, SRSF7, C7, PML, PPP1R12B, PGRMC1, GBF1, EIF4G2, MAP1S, ANXA2, HIC1, BAG6, GAS7, ACVRL1, HSPB6, BRAF, AHNAK, EVI2B, ITPRID2, PRKAB2, IFI16, VAMP8, HNRNPUL2, SYNPO, CASKIN2, PPP1R14A, TNS1, ZC3H11A, ZRANB2, MAP4, RASSF2, PALMD, FNBP1L, ERICH3, CORO7, SEC22B, TJAP1, GPATCH8, SF1, RBM12, PKP4, MARCKS, LRRC8A, CCNH, C17orf75, TUSC2, EPB41L2, BCLAF1, KPNA3

Column: sj-xlsx-2-pul-10.1177_20458940211031109.xlsx-NetworKIN_prediction-Kinase
Caption: sj-xlsx-2-pul-10.1177_20458940211031109 - Supplemental material for Phosphoproteomic analysis of lung tissue from patients with pulmonary arterial hypertension  Click here for additional data file
Genes (104): TNIK, PRKDC, PAK5, CDK6, CILK1, CDK4, MAPK11, GRK6, CLK2, CDK1, CDK3, EIF2AK2, CAMK2A, GRK2, ITK, ATR, MAPK10, IGF1R, MAP2K7, NEK1, BCKDK, MAPK13, MAP2K4, PRKCA, RPS6KA2, PDK1, MINK1, PKD1, BTK, MST1, CAMK2B, MOK, CLK1, MAP2K6, RPS6KA3, PRKAA1, STK3, PRKAA2, EGFR, HIPK1, FLT1, NRK, PAK2, NEK3, PRKCB, CLK4, MAPK9, STK24, GRK7, MAPK14, CAMK4, HCK, PAK6, DAPK3, STK26, PRKCG, BLK, MAPK8, NEK2, GRK3, PAK4, NTRK2, CSNK1G1, YES1, MAPK3, PKD2, MAP2K3, TTK, CLK3, GRK4, HIPK2, DAPK1, PDK2, STK25, NLK, MAP2K5, MAP2K1, RPS6KB2, MAK, DAPK2, TLK2, CDK2, GRK5, MAP4K4, ROCK2, CDK5, SGK3, PAK1, CDK7, ATM, MAPK12, MAPK7, PAK3, SGK1, NEK4, ROCK1, GRK1, MAPK1, SLK, TLK1, MAP2K2, ACTR2, STK10, STK11

Column: sj-xlsx-2-pul-10.1177_20458940211031109.xlsx-NetworKIN_prediction-Kinase_Name; sj-xlsx-2-pul-10.1177_20458940211031109.xlsx-Sheet2-Kinase_Name
Caption: sj-xlsx-2-pul-10.1177_20458940211031109 - Supplemental material for Phosphoproteomic analysis of lung tissue from patients with pulmonary arterial hypertension  Click here for additional data file
Genes (157): MAPK11, KIT, NEK1, TGFBR2, BTK, CDK4, CHUK, CDC42BPA, PAK3, SRC, MAP2K4, PDK4, YES1, ERBB4, DMPK, CSNK1G2, MAK, RPS6KA1, NRK, PRKD3, CLK4, CDK5, MAP2K2, BCKDK, TLK2, EPHB2, CAMK2B, MAP2K6, MAPK8, GRK4, STK10, MAP2K1, FLT1, CAMK4, SLK, CLK2, PIM1, PRKCI, GSK3B, PRKCE, CDK2, ACVR2B, PRKACB, AKT3, GRK6, CAMK2G, PDK3, GSK3A, HCK, PDK2, CSNK2A2, PRKACG, STK24, EIF2AK2, ACVR2A, MAP2K5, CDK6, MAPK3, INSR, PRKCH, CDK1, CSNK1A1, MAPK9, BLK, PAK2, PRKAA1, RPS6KB2, RPS6KB1, CSNK1A1L, PRKCA, FYN, CSNK1G1, ITK, CAMK2D, LCK, NLK, GRK3, CSNK1G3, CAMK1D, PRKDC, MET, MAPK10, AKT2, NEK4, GRK1, HIPK1, ATM, TLK1, TTK, MAPK1, EGFR, CLK1, AURKA, MAPK13, PRKD1, AKT1, ABL1, MAPK14, PDK1, PRKACA, PRKAA2, PRKG1, SGK3, DAPK2, NEK2, NTRK2, ATR, GRK7, PRKG2, PRKD2, MAP2K7, GRK2, IGF1R, PAK1, CSNK2A1, PAK5, CAMK1, STK4, TNIK, STK11, MAP4K4, PRKCZ, MINK1, CLK3, LYN, CSNK1D, PAK4, MAP2K3, PAK6, CDK3, MAPK7, CDK7, HIPK2, PRKCG, RPS6KA3, PIM3, PRKCB, ERBB3, DAPK1, DAPK3, NEK3, SGK1, ROCK1, STK25, ROCK2, CSNK1E, STK3, ERBB2, PIM2, MAPK12, FGR, CAMK2A, GRK5, PRKCD, CILK1, PRKCQ, IKBKB

Column: sj-xlsx-2-pul-10.1177_20458940211031109.xlsx-Sheet2-Kinase
Caption: sj-xlsx-2-pul-10.1177_20458940211031109 - Supplemental material for Phosphoproteomic analysis of lung tissue from patients with pulmonary arterial hypertension  Click here for additional data file
Genes (103): NEK3, GRK1, ATR, CDK6, PAK6, MAP2K2, PKD2, YES1, TTK, MAK, MAP2K1, NRK, STK11, SLK, MAP2K5, MAP2K3, ROCK1, CDK3, PRKCA, TLK1, GRK6, NEK4, MAP2K6, BLK, CILK1, DAPK3, MAP2K7, DAPK1, RPS6KA3, PKD1, MAPK14, HIPK2, ATM, ACTR2, BTK, MAPK1, STK25, PRKAA2, CDK4, PAK3, NEK1, MAPK12, IGF1R, CLK3, MAPK9, MST1, SGK3, GRK5, SGK1, CSNK1G1, CDK7, ITK, PAK4, MAP4K4, CDK1, CAMK2B, MAP2K4, FLT1, STK26, PDK2, CAMK4, MAPK13, MAPK7, RPS6KA2, STK10, MAPK8, MINK1, TLK2, MOK, MAPK11, GRK7, CAMK2A, HIPK1, HCK, CDK2, CLK4, PRKCB, PAK1, CLK2, GRK4, CDK5, GRK2, PAK5, STK3, DAPK2, TNIK, PRKDC, RPS6KB2, NLK, BCKDK, PRKAA1, PRKCG, GRK3, EIF2AK2, STK24, NEK2, MAPK3, CLK1, PAK2, NTRK2, EGFR, ROCK2, MAPK10
